Gene lists read by software from the paper's tables and supplementary files (Rummagene). Names were converted to human gene symbols, whatever the organism studied; row order is not kept.

Genes (7): MYH9, MYO10, MYO15A, MYO1A, MYO3A, MYO5A, MYO7A
Column: mmc2.docx-0-Unnamed_0

Paper: PMC10801316
